Paper: PMC8487936
Gene lists read by software from the paper's tables and supplementary files (Rummagene). Names were converted to human gene symbols, whatever the organism studied; row order is not kept.

Column: nihms-1727235.nxml--Substrate
Caption: of non-histone protein substrates, mostly through PRC2-dependent but sometimes PRC2-independent mechanisms, with varying consequences (**Table 1**)  EZH2 methylation sites on its histone and non-histone protein substrates.Shown on each row are the reported substrate, starting aa position, the aa sequence flanking the methylation sites (0 position, highlighted in gray), ending aa position, the functional consequences of the methylation, and the references. AR: a potential substrate, methylation site not mappedHistone H3FOXA1RORaPLZFJARID2STAT3GATA4EloATalin1AR
Genes (6): ZBTB16 STAT3 GATA4 AR JARID2 FOXA1
